Paper: PMC8261504 (part 138 of 183)
Source: Rummagene, which extracts columns of genes from supplementary tables. Genes are given as human symbols even where the study used another organism, and not in the table's order.

Column: ADVS-8-2101458-s006.xlsx-S_Table_8_1_TCGA-Unnamed_187
Caption: Supporting Table 8.1  Click here for additional data file
Genes (611): A2M, ABCA13, ABCA3, ABCA6, ABHD2, ABI1, ACAN, ACLY, ACSL3, ADAMTS16, ADCY1, AEN, AFF3, AK2, AKR1A1, AKR1C2, AKT1, ALDH1L2, ALDH5A1, ALDH6A1, ALDOB, AMBP, AMPD3, ANKRD40, ANP32A, ANP32B, AOX1, APOBEC3A, AQP1, ARHGAP15, ARHGEF7, ARL2, ARL4A, ARL4C, ASGR1, ASPM, ASXL2, ATF4, ATP13A3, ATP6V1C2, ATRNL1, ATXN1, AURKA, AUTS2, B3GNT5, B4GALT6, B9D1, BCAM, BCAS4, BCKDHB, BCL11A, BCL2, BMI1, BPIFB1, BRME1, BTG2, BTNL9, BUB1, BZW1, C18orf54, C1orf74, C6orf58, C7, CAB39, CADM1, CALU, CAMK4, CANT1, CARNMT1, CBS, CCL28, CCM2, CCR2, CCRL2, CD14, CD37, CD3G, CD44, CDC20, CDC45, CDC50A, CDCA8, CDHR5, CDR2L, CEACAM1, CEBPA, CEP350, CFAP263, CFD, CFDP1, CHEK2, CHST15, CIRSR, CKB, CLCC1, CLCN4, CLDN3, CLSTN2, CNOT9, COL12A1, COL4A5, COL5A1, COL6A2, CPE, CPQ, CPSF2, CRACR2B, CRHBP, CRISP2, CRY2, CRYBB1, CRYBG2, CSF1, CSN2, CSNK1E, CSNK2A1, CSRNP2, CSRP3, CSTB, CTBS, CTDSPL, CTPS1, CXCL16, CXCL3, CXCR6, CYSLTR2, DAB2, DDA1, DDB1, DDIT3, DDR1, DDR2, DDX11, DDX23, DDX52, DEF8, DGKE, DHFR, DIAPH3, DIP2A, DIPK2A, DLD, DLK1, DMAC2, DMKN, DNAJC1, DNAJC2, DNMT3B, DOCK2, DPEP1, DPY30, DUS2, DUSP1, DUSP6, DUSP8, DZIP3, EBF2, EBF3, ECH1, ECM2, EDEM1, EDN1, EGLN1, EGR2, EHD1, EIF1AX, EIF3I, EIF4E, EIF5B, ELF1, ELOVL5, EMB, EMX2, ENO1, ENOPH1, ENTPD1, EP300, EPHA4, ERBB2, ERP29, ESD, ETS2, ETV4, EVI5, EZR, F2R, F2RL3, FAAP24, FAM110A, FAM124A, FAM221A, FBLN2, FBXL20, FBXO24, FCAMR, FDFT1, FGFR3, FHL2, FIGNL1, FILIP1L, FKBP4, FLT1, FOLR3, FOS, FOXA1, FOXF1, FPR3, FREM1, FRK, G6PD, GALC, GALNT1, GALR3, GART, GATD3, GBP2, GCH1, GCLM, GCN1, GDA, GDPD3, GINS1, GIPC1, GJB2, GLI3, GLS, GMCL1, GNA12, GNA13, GOSR1, GOT1, GPANK1, GPC3, GPSM3, GPT2, GRM7, GRPEL1, GSK3B, GUSB, H2AZ1, H2BC9, H3C12, HACD3, HADH, HAX1, HBA1, HBB, HCFC1R1, HEXIM1, HFE, HGH1, HGSNAT, HHATL, HK1, HLA-DQA1, HMMR, HMX3, HNRNPA1, HNRNPH3, HNRNPLL, HOOK1, HOXA10, HSCB, HSD17B10, HSD17B4, HSPA4L, HTR1D, ID1, IFI30, IFNA8, IFNK, IGF2BP3, IL6R, IL6ST, IMPA2, IRS1, ISG20, ITGAV, ITGB3BP, ITPR3, KAT6A, KDR, KIF15, KIFC1, KLF10, KLF13, KRT10, KRT18, LAMA1, LCK, LDOC1, LFNG, LGALS2, LGR5, LIMK1, LIMS2, LMF2, LOX, LRIG1, LY6E, LY86, MAD2L1, MAGEA3, MAGED1, MAGEL2, MAGIX, MAN2A2, MAOA, MAP1B, MAP3K6, MAP6D1, MATR3, MBNL2, MCFD2, MCL1, MCM2, MCM4, MET, METTL27, MFGE8, MGAT4A, MINAR1, MIPEP, MMP9, MRPS23, MS4A7, MSANTD3, MSRB2, MT1E, MTHFD1L, MTHFD2, MTREX, MXD4, NAA16, NAB1, NANOS1, NAT2, NCALD, NCEH1, NDUFB7, NEB, NELL2, NEUROD1, NFKB1, NFKBIA, NGB, NMT1, NNT, NOAZFP, NOS2, NOXA1, NR3C1, NR4A1, NSF, NTN1, NUDT4, OBP2A, ODC1, OGT, OPRK1, OR2T3, OR4K5, OR5AS1, OSBPL2, OSBPL9, OTOP1, P2RX4, PABPN1, PAK3, PAPLN, PARP10, PARP14, PARPBP, PBX1, PCDH17, PCDHA3, PCMT1, PCSK6, PDE4B, PDGFD, PDLIM7, PDS5A, PDXK, PDZK1, PEBP1, PELI1, PER2, PGAP3, PGRMC1, PHACTR4, PHTF2, PICALM, PIERCE1, PIEZO2, PIGY, PISD, PJA1, PKD2, PLA2G7, PLAAT4, PLCB4, PLCH1, PLD3, PLEK2, PLK2, PLPP2, PLSCR4, PLTP, PMM2, POLA2, POLE2, POMP, POPDC1, PPARG, PPM1B, PPP1CC, PPP1R3B, PPP2R2B, PPP2R3C, PPP6C, PRC1, PRCP, PRELID2, PRMT5, PRR5, PRRX1, PRTN3, PSD, PSMA1, PSMA2, PSMB7, PSMD14, PSMD5, PTGR1, PTPN2, PTS, PXDN, RAB6B, RAD23B, RAI14, RBL1, RBM12B, RCHY1, RECK, RFX5, RGN, RGS3, RIT1, RLN1, RMDN3, RMND5B, RNASE3, RNF34, RNF39, RPL14, RPL27, RPL38, RPL41, RPS4X, RRP15, RUNX3, RUVBL1, S100A4, SARAF, SATB2, SCCPDH, SCD, SCLY, SCN2B, SCRIB, SEC14L2, SEC61B, SECTM1, SERPINA1, SERPINB1, SERPINB5, SFXN1, SGSM1, SH3BGRL3, SHMT1, SIAH2, SKIC3, SKP2, SLAMF1, SLAMF8, SLC12A2, SLC12A4, SLC15A2, SLC25A12, SLC25A32, SLC30A4, SLC35A4, SLC39A7, SLC39A8, SLC4A4, SLC6A8, SLC7A1, SLC7A10, SMAD4, SMG9, SNAP23, SOBP, SOS1, SPAG9, SPARC, SPIRE1, SREK1IP1, SRI, SRP68, SRPX2, SRRM2, SSTR5, STARD10, STK17A, STK35, STK36, STOML2, SUPT5H, SYNM, SYP, TAF10, TAOK1, TAP1, TAX1BP3, TBXA2R, TCF12, TCF7L2, TDO2, TDRD9, TECTA, TEX30, TFPI, TFPI2, TGFBI, THG1L, THSD7A, TICAM1, TIMCC, TK1, TLE4, TLN1, TM9SF2, TMED2, TMEM109, TMEM151B, TMEM156, TMEM273, TMEM80, TMEM97, TMSB10, TNNC2, TOM1L1, TOMM5, TP53I13, TP53INP1, TPBG, TRAF2, TRH, TRIM29, TRIM35, TRIP13, TSKU, TSPO, TSR1, TTC23L, TUBA1B, TUBB2B, TUBGCP2, TXNDC12, TXNIP, TXNRD1, TXNRD3, TYMS, UBE2I, UGT2B15, UQCRC1, UQCRQ, USP14, USP34, USP8, VAPB, VAV3, VCAN, VCL, VPS28, VPS29, VPS36, VPS45, VPS52, VWA3A, WDHD1, WDR11, WT1, XRCC5, YPEL4, ZBTB10, ZBTB35, ZBTB7A, ZDHHC4, ZDHHC9, ZFP64, ZFR, ZHX2, ZNF121, ZNF267, ZNF438, ZNF490, ZNF521, ZNF706, ZNF76, ZNF770

Column: ADVS-8-2101458-s006.xlsx-S_Table_8_1_TCGA-Unnamed_188
Caption: Supporting Table 8.1  Click here for additional data file
Genes (623): A2ML1, ABCB1, ABCF1, ABHD10, ABHD2, ACAA1, ACAD11, ACADL, ACAT1, ACKR1, ACOT7, ACSM3, ACTRT2, ADAM10, ADCY3, ADGRL4, ADORA1, AEBP2, AHR, AKAP8, AKR7A2, AKT1, AKT2, AKTIP, ALDH3A2, ALOX12, ALS2, AMD1, ANAPC5, ANKRD10, ANKRD37, AP4B1, AP5S1, AQP2, AQP5, AQP6, ARF4, ARFGEF2, ARHGAP32, ARHGEF12, ARL4A, ARL4D, ARL8B, ASB9, ASGR1, ASPNAT, ATF2, ATF7IP2, ATIC, ATP1B1, ATP5IF1, ATP6V0B, ATXN1, BAG3, BAK1, BAZ1A, BCL6, BCL7A, BCL9, BMP2, BMP2K, BPNT2, BRCC3, BSG, BUB1, C3, C5AR1, C6, CAAP1, CACNA1A, CAMK2A, CARD10, CARD11, CBX1, CCKAR, CCL1, CCN2, CCNA1, CCND1, CD1D, CD300A, CD40LG, CD59, CDC20, CDC25C, CDC42, CDK2, CDKN1A, CEBPG, CEP250, CEP70, CERS2, CHD9, CHEK2, CHST12, CILP, CLCN1, CLCN3, CLDN10, CLDN6, CLSPN, CLTB, CLU, CMC4, COPS8, COX4I1, COX7B2, CP, CPA1, CREB1, CREG2, CRIM1, CRTAP, CRYGD, CSNK1A1, CSNK2B, CST1, CTDSP1, CTIF, CTNND2, CTTN, CUL5, CXCL13, CXCL3, CXCR4, CYP21A2, DAP, DAPK1, DCAF11, DCAF7, DCLRE1C, DCXR, DDX27, DGKD, DGKG, DHODH, DIPK1B, DIS3L2, DKC1, DLG4, DLG5, DNAJB4, DOCK2, DOK5, DPH5, DPY19L4, DUSP12, DUSP2, DUSP26, DUSP4, DUSP6, E2F3, E2F8, ECI1, EDN2, EEF1A1, EEFSEC, EFNA1, EGR3, EIF3B, EIF3J, ELAC1, ELOC, ELOVL1, ELOVL6, ENDOD1, ENTPD7, EPB41L4B, EPHX1, EREG, ESRRG, ETFA, EXO5, F2RL1, FA2H, FAAP20, FADD, FAM162A, FAM216A, FAM221A, FAM86B1, FAN1, FAS, FBRSL1, FBXO45, FCGR2B, FCN1, FIGNL1, FLI1, FMO5, FNBP4, FOXN4, FRS3, FUT1, FUT4, FZD1, FZD10, G3BP1, GALC, GALNT4, GAREM1, GCG, GEMIN2, GFI1, GFM1, GGACT, GGT5, GID8, GIMAP8, GJB1, GJB5, GLCCI1, GLO1, GMDS, GMPS, GNA15, GPR107, GPR149, GPR161, GPSM1, GRB14, GRID2, GSTM2, GSTM4, GTPBP2, GYG1, H1-10, H2AJ, H3C10, HACL2, HADHA, HBEGF, HDAC2, HDC, HDLBP, HELLS, HELZ2, HES1, HGF, HIPK2, HIVEP2, HK3, HLA-DPB1, HLA-DQA2, HMBS, HMX3, HOXA13, HPRT1, HSPA8, HSPBAP1, HTR1E, ICAM1, ID1, IFNA10, IFNGR2, IFNW1, IGFBP4, IKBKE, IL18BP, IL2RB, IL2RG, IL7R, INSL4, IQCE, IRF1, IRF6, IRX3, ITGA2, ITGB1, ITGB5, ITGB7, ITSN1, JAK2, KAT6A, KAT7, KCNH7, KCNK4, KCNV2, KCTD12, KCTD17, KHNYN, KIAA0319, KIF1B, KIF22, KIF2A, KLF4, KLF5, KLF6, KRT2, KRT6A, LAPTM5, LAS1L, LCN2, LFNG, LGR4, LHCGR, LIAS, LIMD1, LIN7A, LIPT1, LMO2, LOX, LPAR4, LPCAT4, LRP5, LRRC58, LTBP2, LYN, MAB21L2, MACROH2A1, MAN1C1, MAP4K2, MAST3, MAT2A, MAVS, ME1, MED14, MED30, MEGF8, MET, MFSD2A, MGLL, MICAL2, MIF, MIPEP, MITF, MLH1, MLST8, MMP12, MMS22L, MNDA, MOK, MPP4, MRPL52, MRPS12, MRPS27, MSC, MSL1, MSN, MTMR6, MTRR, MTX3, MUC13, MVP, MXD3, MYF5, MYL3, MYL9, MYLK, MYLK2, MYRIP, NCMAP, NCOR2, NDE1, NDRG1, NDUFS2, NEMP1, NFATC4, NFIB, NHERF1, NHLRC2, NINJ2, NME1, NODAL, NONO, NPC1, NRCAM, NRN1, NRP1, NSDHL, NTSR1, NUCKS1, NUDCD1, NUDCD3, NUF2, NUP210, OAS3, OBI1, OCLN, ODC1, OPRL1, OR10R2, OR1B1, OTULINL, P4HB, PABPC4, PAK1, PATZ1, PCSK5, PDLIM1, PDLIM7, PDXDC1, PF4V1, PFKFB3, PFKFB4, PFN2, PI3, PIGC, PIGQ, PIK3CG, PIK3R1, PIR, PKHD1L1, PKM, PLA1A, PLAU, PLCH1, PLCL1, PLEC, PLK1, PLK2, PLK3, PLK4, PLOD2, PLPP1, PLPP3, PNRC1, POLE, POLE2, POLH, POLQ, PPP1R14B, PPP1R27, PPP1R7, PPP2CA, PPP2R1A, PPP2R1B, PPP6C, PRADC1, PRDX3, PRELID3B, PRKACB, PRLHR, PRPS2, PRR13, PSAP, PSG11, PSMB5, PSMB8, PSME1, PSME4, PTGIS, PTP4A3, PTPN2, PTPN6, PWP1, PXDN, QSER1, RAB11FIP3, RAB22A, RAB27B, RAB3GAP1, RAF1, RAP2C, RBBP7, RBM10, RBM25, RBMS1, RBP5, RCC2, REST, RHBDL1, RHOB, RHOG, RING1, RIPOR2, RNF6, ROBO1, RPL10, RPL23, RPL30, RPL35A, RPLP0, RPP25L, RPS16, RPS24, RPS4Y1, RPS5, RTP4, RUMY2, S100A13, S100A8, SAMD4A, SAMSN1, SASH1, SCAMP4, SCN4A, SCNN1A, SEC61A1, SEC61A2, SEMA3F, SERBP1, SERPINF1, SERPINF2, SERPING1, SGSH, SHMT1, SHOC1, SLC10A1, SLC12A6, SLC13A1, SLC15A3, SLC15A4, SLC22A5, SLC25A29, SLC25A46, SLC26A9, SLC28A1, SLC30A10, SLC36A1, SLC38A7, SLC4A11, SLC68A1, SLC6A14, SMIM14, SMIM8, SMPDL3B, SMS, SMYD2, SNTB1, SOS2, SP110, SP4, SRCAP, SRGN, SRP54, SRP72, SSTR2, ST18, STAT5A, STAT5B, STMN2, STOM, SUFU, SUV39H1, SYNE3, SYTL1, TAF1, TAGLN, TAP2, TBC1D22A, TBC1D24, TBCD, TBXAS1, TCF7L2, TDO2, TEAD4, TEK, TENT5A, TFDP2, TFG, TFPI2, TGFBR1, TGFBR2, THAP4, THBS4, THY1, TIGAR, TIMELESS, TIMM10, TLCD2, TLE1, TMC6, TMEM150A, TMEM158, TMEM50B, TMTC4, TP63, TPI1, TPMT, TPSB2, TRAF4, TRH, TRHR, TRIB2, TRIM14, TRIM33, TRIM58, TRIM9, TRIP13, TSPAN12, TSPEAR, TSR1, TTPAL, TUBA4A, TUBB3, TUT7, TXNDC15, TXNL1, TYMS, UBALD1, UBB, UBE2B, UBE2D3, UBE3B, UBL3, UCHL1, UFD1, UGT2B17, UQCRC2, USP25, UTP25, UTRN, VBP1, VNN1, VWF, WDR18, WNT7B, WT1, XBP1, XPO1, XRCC5, XRN2, ZBTB10, ZC3H14, ZFAND5, ZNF106, ZNF22, ZNF398, ZNF511, ZNF770, ZNF93, ZPR1

Column: ADVS-8-2101458-s006.xlsx-S_Table_8_1_TCGA-Unnamed_189
Caption: Supporting Table 8.1  Click here for additional data file
Genes (616): ABCB4, ABLIM1, ACAD8, ACOT2, ACTC1, ACTN2, ADAM10, ADAM17, ADCY1, ADGRL1, ADM, AHCYL1, AHR, AK1, AKR1A1, AKR1C1, AKT2, ALDH3B1, ALS2, AMOT, AMZ1, ANKRD10, ANKRD37, ANKRD6, ANXA4, AOX1, AP1S2, AQP3, AQR, ARFIP2, ARHGAP6, ARHGEF10, ARHGEF16, ARHGEF40, ARHGEF6, ARL3, ARMCX6, ARSA, ASAP1, ATF4, ATF7IP, ATP2A2, ATP5F1B, ATP5PF, ATP6V0B, AURKA, B3GAT3, BAG1, BAG3, BCKDHA, BCL11A, BIRC2, BLOC1S1, BMAL2, BRD4, BRD8, BRS3, BST2, BUB1, C3AR1, C4B, C5, C6, C9orf78, CA5B, CAB39, CACNA2D2, CADM4, CALCB, CAPN9, CARD10, CBS, CCDC9B, CCNC, CCND1, CCNE2, CCNO, CD163, CD22, CD244, CD55, CD93, CDC5L, CDCA7, CDH11, CDH3, CDK13, CDK2, CDK5R2, CELF2, CEP162, CEP83, CEP85, CETP, CFAP210, CFAP276, CFB, CFHR2, CHST14, CHST15, CIDEA, CISH, CKB, CKS1B, CLN6, CLTA, CNOT4, CNR1, COIL, CORIN, CRABP2, CRIP1, CRISP1, CRYAA, CSF2RA, CSNK1G3, CTDSPL, CTRC, CTSC, CUL1, CXCL8, CYBRD1, CYP3A5, CYRIA, DARS2, DBF4, DCPS, DCTD, DDX21, DGAT1, DHFR, DNTTIP2, DOCK10, DOK4, DRC11, DTL, DUSP1, DUSP5, DUSP9, DYNLL2, E2F6, EBNA1BP2, ECE1, EDN3, EEF2, EEF2KMT, EFEMP2, EFHC1, EGFLAM, EGFR, EGR3, EIF1AY, EIF2AK3, EIF2S2, EIF4A3, EIF4EBP2, ELAC2, ELL2, ELL3, ELOC, EMCN, EMILIN3, ENC1, ENO2, ESRRG, EVA1A, EXOSC2, EXTL2, F2, F2RL1, FAAP24, FAM149B1, FANCL, FBXL5, FBXO28, FBXO42, FCGBP, FGFR1, FLRT2, FMO2, FOLR1, FOSB, FOSL1, FOXM1, FOXRED1, FPGT, FSCN1, FUT3, FYN, FZD5, FZR1, G0S2, G6PC3, GADD45GIP1, GALNT3, GALT, GAN, GAS2L3, GAS7, GATAD2A, GCLM, GDF3, GDF7, GLT8D1, GLYATL1, GOPC, GPR108, GPR183, GPR20, GRIA3, GRK2, GRK6, GSN, GSTA4, GSTT1, GTF2IRD1, H2BC21, H3C2, HAO1, HEG1, HILPDA, HK3, HLA-DRB1, HMG20A, HMGA2, HMMR, HMOX2, HNRNPA2B1, HNRNPUL1, HOXB7, HOXC10, HOXD1, HS6ST1, HSPA4, HSPB1, HSPG2, HTR1F, HUS1, IFI27, IFI30, IFI35, IFITM3, IFNA14, IFNAR2, IFT122, IGF1, IL10RB, IL13RA1, IL15RA, IL18, IL1R2, IL6R, INAFM1, IQCE, IQGAP2, ISG20, ITGA11, ITGA8, ITGB3BP, ITGB7, ITPRID2, IVD, JAM3, KBTBD2, KBTBD6, KCNK9, KCTD1, KDELR2, KIF18A, KIF5B, KL, KLK3, KLK6, KRT15, KRT18, KRT72, KSR1, LAGE3, LAMA1, LAPTM5, LCN2, LDHB, LDLR, LGALS1, LIF, LIFR, LILRB2, LILRB4, LIMCH1, LIMK2, LOXL2, LPAR4, LRRC2, LRRC32, LSM2, LTB4R, LUC7L3, MAD1L1, MADD, MAF, MAGEB1, MAPDA, MAPK9, MEIS1, METTL21A, MGST3, MICU1, MIDEAS, MLLT3, MMD, MMP10, MMP14, MMP9, MOSPD3, MPRIP, MRC1, MRC2, MRPS31, MSANTD4, MSMO1, MST1, MTHFS, MTM1, MTRF1L, MTSS1, MTX2, MVB12A, MYBBP1A, MYCL, MYF5, MYH11, MYO1C, MYOM2, N4BP2L2, NACAD, NACC2, NANS, NCAPG2, NCBP2, NCK1, NCK2, NDST4, NDUFAF4, NEK2, NES, NEUROD1, NFIA, NKG7, NKTR, NLRC4, NME5, NMT2, NOAZFP, NOP16, NOP2, NPFF, NPIPB3, NPTN, NR1D2, NR2F2, NR4A1, NR4A3, NSUN2, NTAN1, NTRK2, NTRK3, NUP133, NUP37, NUP50, NUP93, NXT1, OGDH, OPRM1, OR1J1, OR2A4, OR2T29, OR4F15, OR7C2, OSBPL8, OTUD1, OTUD4, OTX2, OVOL1, P3H2, P4HTM, PABPC1, PAK2, PBK, PBXIP1, PCCA, PCDHA7, PCDHB10, PCMT1, PCNA, PCNX4, PCOLCE2, PDE11A, PDK1, PDK4, PDLIM2, PDLIM4, PEBP1, PEX1, PEX16, PEX26, PFKM, PGK1, PHF19, PHGDH, PLAT, PLCB1, PLEKHB2, PLP2, PLSCR4, PMAIP1, PMP22, PNLIPRP2, PNP, PODXL, POLE2, PPP1CA, PPP1R10, PPP2CB, PPP2R2B, PPP4R3B, PPP5C, PREB, PRELP, PRKAB2, PRKCD, PRKCZ, PRKRIP1, PRMT1, PRPH2, PRPS1, PRSS33, PRXL2B, PSG5, PSMA1, PSMB9, PSMC1, PSMD11, PSMG3, PSMG4, PTGER2, PTGES, PTPN13, PTPN6, PXDN, PYROXD1, QPCTL, RAB11FIP1, RAB3D, RAB9A, RAC2, RAMP3, RAP2A, RBBP8, RCOR2, RDH11, REEP3, RELB, RFT1, RFX5, RHBDD3, RHOF, RING1, ROBO4, RPL11, RPL27A, RPL28, RPL30, RPL35, RPS5, RRM2, RUNX2, S100A11, S100A13, S100A14, S100A4, S100A7, SALL4, SARDH, SCAMP2, SCD5, SCEL, SCN5A, SDCBP, SDHA, SDSL, SEC23B, SEMA3F, SEMA3G, SERPINB1, SERPINE2, SERPING1, SET, SETBP1, SFT2D3, SIRT3, SLAMF8, SLC14A1, SLC19A2, SLC22A4, SLC24A2, SLC26A3, SLC2A2, SLC30A10, SLC35H1, SLC38A1, SLC38A10, SLC7A7, SLCO2A1, SLCO3A1, SMAD7, SMC2, SMPDL3A, SMPDL3B, SNRPN, SOCS6, SPANXA1, SPHK1, SPON2, SRC, SREK1, SRGAP1, SRM, SRPRA, ST3GAL2, ST6GALNAC4, STAT5A, STIL, STK3, STK39, STUB1, SYNDIG1, SYNPO, TANGO6, TAP2, TBCB, TBXA2R, TCP11L1, TERT, TFAP2A, TFPI, TGOLN2, THAP11, THBS3, THOC1, TIGD1, TIMM13, TLR1, TMC3, TMED7, TMEM106C, TMEM127, TMEM129, TMEM183A, TMEM255A, TMEM41B, TMEM64, TMSB4X, TNFRSF11B, TOE1, TOX, TP53, TPI1, TPM2, TPM4, TPRG1L, TREH, TRHR, TRIB3, TRIM59, TRIM69, TRIM8, TSPYL4, TTC14, U2SURP, UBA52, UBE2B, UBE2D3, UBE2NL, UBXN2A, UBXN4, UCKL1, UQCRFS1, USH2A, VASP, VCAM1, VDAC1, VPS13C, WDR12, WDR76, WFDC2, WNT10B, WNT9A, WWP1, XIRP1, XPO5, YEATS4, ZDHHC17, ZFAND6, ZFP36L1, ZHX2, ZNF185, ZNF248, ZNF521, ZNF624, ZNF639, ZNF692, ZNF785, ZNF827, ZNF844, ZNRD2, ZSCAN25

Column: ADVS-8-2101458-s006.xlsx-S_Table_8_1_TCGA-Unnamed_190
Caption: Supporting Table 8.1  Click here for additional data file
Genes (609): AAMP, ABCB1, ABCC4, ABCF2, ABCG5, ACE2, ACSL3, ACTL6A, ACTR3B, ACYP1, ADAM11, ADAMTS15, ADM, AFAP1, AGR2, AHI1, AHNAK, AHNAK2, AIF1, AKAP7, AKT3, ALDH1A1, ALDH5A1, ALX1, AMPD3, ANKRD18A, ANTXR2, APEH, APEX1, APH1A, APOA1, APOE, APTX, AQP4, AQP5, ARHGAP18, ARHGAP19, ARHGEF15, ARK2N, ARL4A, ARSB, ASAH1, ASAP1, ASNS, ATP5ME, ATP5MF, ATP6V0D1, ATP8B1, BAG6, BAIAP2, BARX2, BGN, BMPR1A, BPTF, BRAF, BRCA1, BRD7, BTBD1, BTG1, C18orf32, C1R, C1orf35, C21orf58, C2CD5, C5, C5AR1, CA5A, CACYBP, CAMK2B, CASP3, CBFB, CBX4, CCDC149, CCDC47, CCK, CCL2, CCL21, CCM2L, CCN1, CCNB1, CCNB1IP1, CCT6B, CD19, CD274, CD34, CD55, CD82, CD96, CDH17, CDIPT, CDK10, CDS2, CELF2, CENPC, CENPQ, CERT1, CFH, CFL2, CGNL1, CHEK2, CHFR, CLIC1, CLIC4, CLTB, CMAS, CNIH1, CNOT2, COA5, COBL, COL18A1, CORO1A, CP, CPT1A, CPVL, CRCP, CRYBA4, CUL4A, CUX1, CYB561, CYP2E1, CYP3A4, CYP4F3, CYP4F8, CYP8B1, CYS1, DAG1, DAPP1, DCAF13, DCTN4, DDIT3, DDX3X, DDX42, DEDD2, DEPTOR, DHCR7, DHRS3, DHRS7, DLG1, DNAJB13, DNAJB4, DNAJC10, DNAJC15, DNPEP, DNTTIP1, DOCK1, DOK3, DRAM1, DTYMK, DUOX1, DUSP22, DUSP9, DYNLT1, EDN1, EDNRA, EFNA1, EGFR, EIF3H, ELOA, ELOB, EMP1, ENC1, ENG, EPHB2, EPHX1, EPM2AIP1, EPN2, EPPK1, ESF1, ESPL1, ESRRB, EXOSC4, F2R, F2RL1, F2RL2, FAM107A, FAM234B, FASLG, FBXL5, FBXO11, FBXO32, FGFR1OP2, FHL2, FKBP15, FKTN, FLYWCH1, FNBP1, FOXB1, FOXC2, FOXP4, FRK, FUT2, GABRG3, GALNT7, GAST, GATA3, GCAT, GCNT1, GCNT3, GEM, GIMAP4, GINS4, GLYAT, GNL2, GNS, GPR143, GPX3, GRB10, GRID2, GRK5, GRPEL2, GSDME, GSN, GSTA4, GSTO1, GTF2A1L, GTF2H1, GTPBP8, GULP1, H4C1, H6PD, HASPIN, HAVCR2, HCAR3, HDAC5, HIGD2A, HLA-DRB3, HMGA2, HMGB1, HMGB2, HMGCS1, HMOX2, HNF4A, HNMT, HNRNPA1, HNRNPH3, HOXB7, HOXB9, HPCAL1, HSPA2, HSPA5, HSPB7, HTR2A, HTRA1, IBSP, IER3, IFIH1, IFNA16, IGF2, IGF2BP2, IGF2BP3, IGFBP4, IGSF3, IL12RB1, IL13RA1, IL2RB, IMPDH1, INAVA, INHBA, INO80B, IRAG1, IRF7, IRX4, ITGAX, KANK1, KANK2, KCNG1, KCNJ4, KCNK1, KCNK2, KCNK6, KCNS1, KCTD2, KDELR3, KIAA0930, KIF23, KLF11, KLHL21, KMT5A, KRIT1, KRT7, KSR1, LAMC2, LARS2, LBR, LDHB, LGALS9, LGALSL, LILRB1, LIPA, LITAF, LNPEP, LOX, LRP6, LRRC32, LRRCC1, LUC7L3, LYAR, MAD2L1, MAK16, MAP2K1, MAP3K7, MAP4K1, MAP7D1, MAPK3, MARCKSL1, MARVELD2, MET, METTL24, MFHAS1, MGAT2, MKRN1, MN1, MND1, MNMIP1, MPC1, MTARC1, MTDH, MTMR14, MTR, MTUS2, MYB, MYCN, MYF6, MYL9, MYLK3, MYO6, N4BP2L2, NAA38, NAV2, NBN, NDC1, NDUFAB1, NDUFB4, NEDD4L, NELFE, NETO2, NEXN, NFATC2IP, NFKBIZ, NGF, NINJ2, NKAIN3, NKD2, NLRX1, NONO, NOP2, NOTCH2, NOXO1, NPEPPS, NPTX1, NR0B1, NR1H3, NR2E3, NR4A3, NRP1, NSD3, NTAN1, NUP50, NUP58, NUP88, NUSAP1, OAZ1, ODR4, OLFM1, OR10G7, OR2L13, OR6V1, OSBPL6, OTUB2, OXA1L, OXT, P2RY13, PACC1, PALM2AKAP2, PARD6B, PARM1, PBX1, PCBP2, PDCD6, PDCD6IP, PDE6B, PDPK1, PDZK1, PEDS1, PEG10, PER2, PERP, PES1, PFN2, PGF, PGM1, PGM2L1, PHF8, PHKA1, PHOSPHO1, PIGU, PIK3CA, PIP, PIP4P1, PIP5K1C, PLA2G2A, PLAU, PLOD2, PLPP1, PLXND1, PMVK, POLE, POLG, POLR2J, POP5, PPARD, PPFIA3, PPHLN1, PRG4, PRKCD, PRKCQ, PRMT2, PROS1, PRPF19, PSMB10, PSMB5, PSMC3IP, PTEN, PTHLH, PTK2B, PTP4A2, PTPRO, PTPRR, PUF60, QDPR, QKI, RAB26, RAB3IP, RAB4A, RANBP6, RARB, RARRES1, RASGRP1, RBFOX2, RBM10, REEP5, RFC4, RIF1, RIN2, RINL, RMDN1, RNF114, RNF128, RNF145, RNF169, RNF7, RO60, ROBO1, RPL14, RPL28, RPL36A, RPS6, RRP7A, RSRC2, RUNX3, RXRA, S100A2, S100A4, S100A8, SATB2, SBNO2, SCD, SCLY, SCML1, SCN2B, SCN7A, SCN8A, SCO2, SELENOP, SEMA3E, SEPSECS, SERPINA3, SERPINE1, SET, SFXN3, SGMS1, SGSM2, SHCBP1, SIAH3, SIGIRR, SIMC1, SKA3, SLC15A1, SLC16A14, SLC19A1, SLC25A15, SLC25A16, SLC25A5, SLC27A1, SLC30A1, SLC35F2, SLC38A1, SLC39A10, SLC5A6, SLC7A5, SLIT2, SMAD1, SMG7, SMURF2, SNRPC, SNTN, SOCS2, SOX21, SOX4, SPACA9, SPATA20, SPATA33, SPESP1, SPIDR, SPOCK1, SRM, SRPRA, SRRM1, SSR1, STK17B, SUCLA2, SUFU, SUMO1, SUOX, SWAP70, SYNC, TACC3, TAF5L, TAPBP, TARBP1, TARDBP, TBK1, TC2N, TCEA1, TCEAL2, TCERG1, TCF3, TEAD4, TEDC1, TENT5A, TERF2, TFAP2B, TFE3, TFF3, TGFB2, TIAM1, TICAM1, TIMM17A, TLE1, TLE5, TMEM259, TMEM260, TMEM40, TMPO, TOMM22, TOP1, TOX, TPD52L1, TPM1, TPM3, TPP1, TPRG1, TPRKB, TRAF1, TRIM11, TRIO, TRPC3, TRPC4AP, TRPV6, TSPAN18, TSPAN33, TSPAN9, TXN2, TXNIP, TXNRD1, UBASH3B, UBE2E3, UBE2QL1, UBE3A, UBQLN1, UBR2, UHMK1, UQCRC2, USO1, USP5, VAMP1, VASP, VEGFB, VIPR1, VIT, VPS4B, WARS1, WASF1, WEE1, WFDC8, WFS1, WIZ, XPO1, YWHAH, ZBTB16, ZC2HC1A, ZC3HAV1, ZEB2, ZFR, ZMIZ1, ZMYND8, ZNF207, ZNF467, ZNF471

Column: ADVS-8-2101458-s006.xlsx-S_Table_8_1_TCGA-Unnamed_191
Caption: Supporting Table 8.1  Click here for additional data file
Genes (604): ABHD2, ACTB, ADAM12, ADAMDEC1, ADAR, ADGRF4, AGTR2, AIF1, AIRE, AKAP1, AKAP10, AKR1B1, AKR7A2, ALAS1, ALDH1A3, ALDH6A1, ALPK2, ANAPC15, ANKH, ANKRD22, ANKRD63, ANP32E, AOX1, APEH, APOA2, AQP5, AREG, ARF3, ARFGAP3, ARG2, ARHGAP35, ARHGEF16, ARL16, ARL4C, ARMCX2, ARSA, ASH1L, ATP2A2, ATP2C2, ATP5F1E, ATP6V1D, ATP6V1F, ATP8A1, ATP8A2, ATPAF2, ATXN10, AUH, AZGP1, B3GNT7, BAX, BCKDHA, BCL2, BCL2A1, BCL2L2, BCLAF3, BIRC5, BMP2K, BMP4, BMP6, BUB3, C1QC, C2orf42, C5AR1, C9orf72, CABLES1, CABP7, CACNA2D2, CAMK2D, CAPG, CAVIN1, CBX3, CBX5, CCDC150, CCKAR, CCL2, CCL7, CCN1, CCN5, CCND3, CD101, CD14, CD209, CD276, CD47, CD68, CD86, CD8A, CD9, CDC123, CDC42EP4, CDC5L, CDCA4, CDHR1, CDKN2A, CDT1, CEACAM20, CEACAM6, CEMIP, CEP350, CFAP43, CHN2, CHPF, CHST2, CIAO2A, CKS1B, CLEC2B, CLIC4, CLTC, CMC2, CMSS1, CNTN3, CNTROB, COL11A1, COPG1, COX6A1, CPLX3, CRIP2, CRTAP, CSRP2, CST1, CST7, CTNNBIP1, CTSC, CTSS, CUL3, CXCL13, CYP2C9, CYP2E1, CYP4F11, DAB2, DCK, DCTD, DCUN1D4, DDX18, DDX27, DEAF1, DHX15, DICER1, DIDO1, DLG4, DLX3, DMD, DNAJC15, DNASE1L3, DNASE2, DNMT3B, DOCK7, DOCK8, DR1, DROSHA, DSG2, DST, DTL, DUOXA1, DYRK2, ECPAS, ECRG4, EDNRB, EHD4, EIF4G1, EMP3, ENOSF1, EPHA8, EPPK1, EPS15, ERAP2, EREG, ETNK1, ETV3, ETV6, EXOG, EZR, F2RL1, FADS1, FAM149B1, FAM174B, FBXO46, FCGR1A, FLNA, FLNC, FN1, FNBP1L, FOLR1, FOXP2, FZD4, G0S2, G3BP1, GAB2, GALNT11, GAREM1, GDF15, GFER, GFPT1, GJA1, GLI3, GMNN, GNA13, GNG13, GOT2, GPKOW, GPM6A, GPR137B, GPR37, GRINA, GSTCD, H2AZ1, H2BC14, H2BC5, H2BC9, H4C14, H4C4, HBA2, HBS1L, HCN2, HCST, HDAC9, HELZ, HERC5, HES1, HEXIM1, HIBCH, HIPK3, HLA-DRB5, HMCES, HMGB2, HMGN4, HMMR, HOMER1, HOXB9, HP1BP3, HRH1, HS3ST6, HSF2, HSP90AB1, HSPA1A, HSPA6, HTR2B, HTR5A, IDH1, IDH3A, IFI35, IFNA17, IFNGR1, IGF2BP3, IHH, IL12B, IL4R, IL6, IL7R, ILF3, ING3, INSIG1, IPPK, ISG20, ISG20L2, ITGA2, ITGA6, ITGBL1, ITPR3, JMJD7-PLA2G4B, KANK2, KANK4, KCNG1, KCTD13, KDELR3, KIAA0586, KLF3, KLHDC3, KLHL9, KLK12, KMT2A, KRT18, KRT2, KRT33B, LAMA4, LAMTOR3, LARP7, LCK, LIN9, LMAN1, LMF2, LMO4, LPAR1, LRRC32, LRRC42, LSR, LY9, LYRM1, MAFF, MAGEA11, MAGEB2, MAGEC1, MAK, MAN1A1, MAP3K6, MAP4, MAPK1, MARVELD2, MASP1, MAST4, MCEE, MCM6, MCM8, MCOLN1, MFAP3, MIS18BP1, MKKS, MKRN1, MLLT11, MMP11, MMP14, MMP3, MMUT, MOAP1, MPPED2, MRNIP, MRPL3, MRPL4, MRPL44, MRPS31, MRTFB, MS4A1, MSRB3, MTCH2, MTFP1, MTMR1, MTMR2, MVD, MYH2, MYH9, MYL1, MYLIP, MYLK, MYO6, MYRIP, MZT1, NAA15, NACA, NCK2, NDRG1, NDUFS3, NEDD9, NEU1, NFIB, NFKB2, NFKBIL1, NFKBIZ, NFYB, NIBAN1, NIT1, NIT2, NOLC1, NOTCH3, NPR3, NQO1, NR4A3, NRIP3, NTSR2, NUCKS1, NUSAP1, OAZ2, ODF2, OGFOD1, OGT, OPLAH, OR10G4, OR2A12, OR56A1, ORAI3, OSBP, OVOL2, OXTR, P4HA1, PANX1, PAQR6, PCMTD2, PCNX1, PDCD4, PDE4B, PFKFB2, PGAM2, PGPEP1, PHIP, PHKG2, PIK3CB, PIK3R3, PITPNB, PKD2, PLAG1, PLAGL1, PLD1, PLEK2, PLEKHA4, PLEKHB2, PLG, PLPP1, PMM2, POLDIP3, POLK, POLR2A, POU2F3, PPP2R1A, PPRC1, PRDX1, PRKCB, PRP4K, PRPF40A, PRRG1, PRUNE2, PSIP1, PSMC1, PTK7, PTPN14, PTTG1, PTX3, PURB, RAB11A, RAB27B, RABIF, RAD51B, RAD54L, RAMP2, RBM8A, RELB, RETREG1, RFC3, RFX3, RHOA, RIN2, RIPOR1, RIT1, RNASE2, RNF126, RNF213, RNF41, RNF44, RNMT, RNPS1, RPL14, RPL22, RPL23, RPL29, RPS7, RRM2, RSAD2, RSL1D1, RTCA, S100A10, S100A16, S100A3, S100A4, S100A6, SACS, SCAPER, SCN8A, SDHB, SDR39U1, SEC23B, SEC24A, SERINC5, SETD2, SETD5, SF3A2, SFRP1, SFXN5, SGSM3, SH3BGRL2, SHMT2, SIN3B, SKI, SLC12A4, SLC15A2, SLC16A7, SLC22A5, SLC24A3, SLC25A26, SLC25A36, SLC26A4, SLC27A2, SLC31A1, SLC34A2, SLC35F3, SLC39A4, SLC39A7, SLC6A8, SLC7A2, SLC7A5, SLTM, SMARCD2, SMIM29, SNF8, SNRPG, SOBP, SORBS2, SPA17, SPINK5, SPOCK3, SPP1, SRD5A3, SRP19, SSH3, SSR2, SSRP1, ST3GAL2, STAB1, STAT3, STAT5B, STAU1, STEAP3, STIL, STK33, STK39, STS, STUM, STX11, SVIL, SYNCRIP, SYT1, TAAR1, TAC3, TAF15, TAF5, TAF6L, TAT, TBC1D2B, TBC1D9, TBC1D9B, TBL3, TCF20, TERF2, TERF2IP, TGFBR3, THOC3, THRB, TIAM1, TM7SF2, TM7SF3, TMEM177, TMEM216, TMEM9B, TNFAIP3, TNFRSF10C, TNFRSF11A, TNFRSF1B, TNFRSF9, TNFSF14, TNRC18, TOP1, TOP2A, TOPORS, TOR3A, TOX3, TPD52, TPI1, TPP2, TPR, TPSB2, TRERF1, TRHDE, TRIM25, TRPC3, TRPC6, TRUB2, TSC22D1, TSHZ2, TTF2, TUBB2A, TUBB6, TWSG1, TXK, TXLNB, TXNIP, UACA, UBE2B, UBE2L6, UBE2N, UGT2B10, USP12, USP53, VASP, VAV3, VDR, VHL, VPS37B, VSTM2B, VTN, VWA8, WDR4, WDR6, XYLT2, YARS1, YPEL3, ZBTB18, ZBTB25, ZC3H11A, ZFAND6, ZFP36L2, ZMYM6, ZNF235, ZNF318, ZNF492, ZNF560, ZNF830, ZNHIT2

Column: ADVS-8-2101458-s006.xlsx-S_Table_8_1_TCGA-Unnamed_192
Caption: Supporting Table 8.1  Click here for additional data file
Genes (588): AAMDC, ABCA2, ABCA8, ABCC6, ABCG1, ACIN1, ACLY, ACOX2, ACSF2, ACTG1, ADA, ADAM15, ADAM17, ADAMTS19, ADGRB2, ADISSP, AFAP1, AGFG2, AHNAK2, AKIRIN2, ALDOA, AMD1, AMFR, ANGPTL2, ANO1, ANPEP, ANXA1, ANXA3, ANXA5, AP2S1, AP3B1, AP3B2, APLP2, APOB, AQP6, ARHGEF10, ARID1A, ARID5B, ARPC3, ASAH1, ATAD2, ATF2, ATP6V1B2, ATXN7L3B, B3GNT5, BARD1, BCL11A, BHLHE41, BICDL1, BLM, BMP2K, BNIP3L, BRME1, BTBD1, BTBD3, BTG2, C1QTNF4, C9, CAMKK2, CANX, CAP1, CARF, CAST, CBFB, CBX5, CCDC15, CCDC80, CCDC88A, CCKBR, CCL23, CCNE2, CCNYL1, CD24, CD27, CD38, CD47, CD74, CDC42EP4, CDC45, CDCA3, CDCA7L, CDK1, CDK13, CDK2AP1, CDK2AP2, CDK5R1, CDKN1A, CHAF1A, CHI3L1, CHMP4C, CHST4, CHST7, CILK1, CIMAP1B, CITED2, CKS2, CLGN, CMPK1, CNKSR2, CNN3, COCH, COG2, COG7, COL16A1, COL1A1, COQ3, COX6A1, CPEB4, CREB3, CRIPT, CRTAP, CUL2, CWH43, CXCL2, CXCL9, CXCR4, CYFIP2, CYP2E1, CYP3A5, DAB2, DAP, DARS1, DAZAP2, DBX1, DCP2, DCTN4, DCTPP1, DDAH1, DDX23, DDX3X, DEFB1, DFFB, DGCR2, DHRS3, DHX58, DIP2A, DKK1, DLAT, DMP1, DMXL2, DPYD, DSCAM, DSG2, DTNBP1, DTWD1, DUSP11, DUSP5, DUSP7, DYNC2I1, ECEL1, EED, EEF1E1, EFEMP1, EGFR, EGLN1, EIF2S3, EIF5A, EIF5A2, EPHA2, ETFB, ETNK2, EVI2B, EXD2, EYA2, F2, F2RL2, F7, FAM241B, FANCD2, FANCL, FARP2, FARSB, FBXL17, FBXO21, FBXW7, FGF8, FHIP1B, FMNL1, FOLR1, FOS, FOXJ3, GABPB2, GABRE, GADD45A, GALC, GALNT13, GATA4, GCAT, GCSH, GDF15, GEMIN2, GGCT, GLRX2, GNL3L, GPATCH4, GPM6A, GPR50, GPX3, GRB14, GREB1, GSG1L, GSPT1, GTF2H3, GTSE1, GYG2, GYPA, H2AZ2, H4C6, HACD3, HBA1, HDHD5, HELLS, HES1, HESX1, HGD, HLA-DQB1, HLA-E, HLA-F, HLTF, HMGB2, HPGDS, HTR2C, ID2, IFI30, IFNA21, IFNGR2, IGFBPL1, IGL, IL10, IL12B, IL13, IL15, IL27RA, IMPA2, INPP4B, INSIG1, IRF2, IRF2BPL, ITIH4, IWS1, KANK4, KANSL1, KAZN, KCNAB1, KCNK1, KCTD3, KDM6A, KIAA0319L, KIF14, KIF2B, KLC3, KLF13, KLHL41, KMT2A, KPNA1, KPNA2, KRT14, KRT32, KRT81, L3MBTL1, LAMC1, LAMC2, LAMP3, LAPTM4B, LASP1, LDLR, LEPROTL1, LGALS1, LIN7A, LITAF, LMAN2L, LOXL2, LPXN, LRRC37A3, LRRC41, LYRM1, LYRM9, LYSMD2, MAF, MAN1A1, MAP1LC3C, MAP2K4, MAPK10, MAPK1IP1L, MAPK3, MAT2A, MATN3, MCM6, MECR, MED4, MEDAG, MEGF9, MEOX2, METTL14, METTL9, MGAT4A, MGP, MKNK2, MLNR, MMGT1, MMS19, MMS22L, MORN5, MRFAP1, MSN, MT1E, MUTYH, MXRA7, MYH10, MYL1, MYLIP, MYOF, NACC2, NANOG, NBEAL2, NCCRP1, NDST1, NDUFB5, NDUFB8, NDUFV2, NEDD4, NEK7, NFIB, NHERF2, NHP2, NKAIN2, NLRP14, NMB, NMT1, NOP16, NOSIP, NPC1, NPTXR, NPY1R, NR1D2, NR1H3, NR3C1, NR5A2, NT5DC3, NTAQ1, NTN3, NUFIP1, NUP85, NXPH1, OGDHL, OPLAH, OPN1MW2, OPN3, OR2A1, OR5M1, OR8H2, OTUD4, OXSR1, P2RY1, PAFAH1B3, PAGE1, PARM1, PARP1, PATZ1, PAX8, PCGF5, PCYT1B, PDE6D, PDE7A, PDLIM4, PECAM1, PENK, PES1, PGAP6, PGF, PHF20, PHGDH, PICALM, PIGM, PKIB, PLAG1, PLAT, PLCB2, PLCD1, PLEKHA5, PLEKHG5, PLIN2, PLIN4, PLK1, PLLP, PLOD1, PLPBP, PLXNA1, POC5, POLE, POLE2, POMGNT2, PON3, PPM1F, PPP1R14A, PPP1R9A, PPP2R1B, PPRC1, PRIMPOL, PRKD1, PRNP, PRORP, PRPF40A, PRRX1, PRTFDC1, PSMC2, PTGER2, PTGR1, PTK2, PTPRD, PTPRK, PTPRZ1, PUM3, PYROXD1, QPCT, QTMAN, RAB17, RABGGTB, RAC1, RAD50, RALGAPA1, RAP2C, RASA4, RASGRP1, RASSF4, RBFOX2, RBM8A, RDX, RELA, RENBP, RER1, REV3L, RFX5, RHEB, RMDN3, RPL18, RPL31, RPL41, RPS12, RPS21, RPS8, RRH, RRP9, RSPO1, RUNX1, SACK1B, SBNO2, SC5D, SCHIP1, SDCBP, SEC11C, SEC24B, SELL, SEMA3A, SEMA4D, SERINC5, SERPINA6, SERPINB1, SERPIND1, SERPINF2, SESTD1, SETX, SF3A2, SGCB, SI, SIGLEC5, SKAP2, SLC12A8, SLC16A1, SLC16A5, SLC18A2, SLC23A2, SLC25A10, SLC25A22, SLC25A37, SLC27A2, SLC35D3, SLC38A10, SLC44A1, SLC50A1, SLC7A10, SLC9D1, SLIRP, SLIT1, SLU7, SLURP1, SMC1A, SMIM8, SNAPC1, SNRPA1, SNX11, SOAT1, SP100, SP5, SPOCK1, SPON1, SQLE, SRA1, SRCAP, SSBP4, SSR2, SSR3, ST18, ST6GAL1, STAT1, STAT4, STAT5B, STC2, STT3B, SULF1, SUMO1, SYN3, SYNPO2, TAF4B, TAF5, TAF9, TALDO1, TARDBP, TBX21, TCF7L1, TCIRG1, TDO2, TEDC1, TEFM, TERF2IP, TGFB1, TGFB3, TIE1, TJP2, TLE3, TMEM45A, TMEM80, TNFAIP8, TNFRSF19, TNFRSF1A, TNFRSF25, TNIP1, TOB1, TOPBP1, TP53INP2, TP53RK, TPCN1, TPM3, TRIB1, TRIM23, TRPC6, TSPAN14, TSPAN3, TSPAN8, TTC27, TTK, TTLL4, TUBA3C, TUBA4A, UBE2L6, UBE3A, UBL7, UMPS, UPP1, UQCRB, URB2, USP18, UTF1, VAMP4, VAT1, VCAN, VPS39, VWA1, WDR12, WDR24, WDR3, WDR55, WEE1, WLS, YTHDC1, ZBTB11, ZBTB14, ZBTB18, ZEB1, ZFAND5, ZIC4, ZIM2, ZNF148, ZNF317, ZNF652, ZNF827, ZNF93, ZWILCH
